Paper: PMC12531971
Gene lists read by software from the paper's tables and supplementary files (Rummagene). Names were converted to human gene symbols, whatever the organism studied; row order is not kept.

Column: wjp-15-10-109293.nxml-Table_3-Inflammatory_cytokine; wjp-15-10-109293.nxml-Table_6-Inflammatory_cytokine
Genes (6): IL10 IL17A IL1B IL2 IL4 IL6
